Paper: PMC11653629
Source: Rummagene, which extracts columns of genes from supplementary tables. Genes are given as human symbols even where the study used another organism, and not in the table's order.

Column: ADVS-11-2404609-s001.xlsx-Supplementary_Table_S1-Supplementary_Table_S1_137_spliceosome-related_genes_from_the_Spliceosome_database
Genes (131): PRPF4, EIF4A3, ZNF830, ZMAT2, SNRPD3, CWC27, THRAP3, PHF5A, SF3B5, SAP18, PPIH, SMU1, GPKOW, SNRPA, AQR, WBP11, SNRNP200, EFTUD2, BUD31, PPIL4, SYF2, PPIE, SNRPD1, PRPF3, RNF113A, LSM7, SNRNP70, DDX46, RBM10, SRRM2, SUGP1, CWC22, SMNDC1, PRCC, NOSIP, U2SURP, SF3A2, PRPF40A, RBM25, SF3A1, SART1, SDE2, PRPF31, CDC5L, PPIL3, RBM17, CTNNBL1, HSPA8, SNRPE, CCDC12, SNRPB2, SF3B4, LSM3, U2AF1, PRPF18, DHX35, RBM5, CWC25, GPATCH1, MAGOH, RBM22, LSM2, SNRNP40, STEEP1, SNRPD2, CD2BP2, MFAP1, SF3A3, HNRNPA1, RBM8A, PLRG1, BCAS2, HNRNPAB, CACTIN, PPIL2, WDR83, CWC15, DDX23, BUD13, CDC40, TFIP11, TXNL4A, PRPF8, C9orf78, WBP4, DDX41, SF3B6, PPWD1, FAM32A, SF3B2, HTATSF1, PPIG, PPIL1, SNRPB, CRNKL1, SNRPG, FAM50A, XAB2, DHX16, IK, ESS2, SNW1, LSM5, LSM6, CHERP, LENG1, U2AF2, PRPF38A, PRPF6, SNRPF, FRA10AC1, SNRPA1, SF1, CDK10, SLU7, RBMX2, PQBP1, SNIP1, USP39, ISY1, DHX15, PRPF19, CCAR1, SNU13, LSM4, SNRPC, SF3B1, PUF60, HNRNPC, DHX8, SF3B3

Column: ADVS-11-2404609-s001.xlsx-Supplementary_Table_S2-Supplementary_Table_S2_1_416_significant_endogenous_AS_events_regulated_genes
Genes (1265): TRIM16, CYRIB, DCAF16, GRB7, MRPL18, MIPOL1, SETD5, USF2, RNF146, THADA, MATR3, IL15RA, AP1AR, SIRT2, NME3, ZNHIT1, BLOC1S6, GLS, AP2M1, STAT2, ZBTB7C, TMEM63A, CCDC150, SREK1IP1, SYNGAP1, ABHD14B, UPF3A, FUBP3, PLCD4, PSMC3IP, EPS15L1, UBE2D4, ZSWIM9, MTCP1, RHOT2, SLC25A14, MPV17, ROBO3, ASAP1, ZNF202, PLEKHG3, UACA, GZF1, STOX2, EWSR1, ZFAND4, CDK11A, APEX1, APMAP, P4HB, FAM124A, GATD1, MGA, PUF60, SLC37A3, MSH5, CIZ1, SAMD11, SNRPA, ZNF664, ARPC2, TSPAN5, RANBP17, TOP3B, NDOR1, COA1, ERBIN, PHRF1, AP3S2, GGCT, GMIP, SEZ6L2, SEC16A, ANKRD18A, ATP7B, C4orf36, TRIQK, KIAA1671, PTPN13, ATL2, SLC5A6, SPIN1, TUT4, TMEM33, MICAL3, NEURL1B, TCP11L2, GTF3C2, TTC23, NT5C, IGFBP7, SYT17, CATSPER1, TTLL3, CRTC1, MZF1, PRDM15, RDM1, SLC24A1, NPM1, ENOX2, LRRFIP1, CTTN, STIL, SYNGR2, SPAG4, AVL9, RAP1B, DRAM2, DHPS, SIL1, TCIRG1, PAXBP1, SLC35F3, CACNB1, UCHL1, ANKS6, ARHGAP22, RSRP1, CARD19, MFSD12, HEXIM2, SLC41A3, PRR11, HMGCR, RARS2, SS18, NDUFAF5, MSL3, CCNK, DYNC2I1, EOLA1, GGA3, ARHGAP11B, SLC30A6, SLC7A6, DNAJC4, ACIN1, FXR1, CCNE1, TMEM106C, PABPC4, PTPRE, COPS7A, NONO, ABHD2, IKBKE, SMTN, KRT8, VPS13B, PRPSAP2, SEMA4D, PDZD4, INVS, ZSCAN25, GMPPA, GPR161, GNB1, TERF1, SLC3A2, INPP5J, GSTP1, GATAD2A, PHF20, TMEM230, RAB5IF, PLCB4, GRIN3B, ATP5PD, TATDN1, ATF7IP2, LCORL, LOXL2, BTN3A2, NUB1, NEIL1, RBM6, PDPR, PTGR1, NRF1, KATNB1, ATG4B, CCDC125, WHRN, ZNF561, ADCY9, LDAH, ZDHHC20, THTPA, SLC25A37, MBD1, AAMDC, PICK1, ACACB, WDR27, MYRF, ZNF302, CIB2, SPEG, ACADVL, TMEM179B, ZCCHC17, CCDC61, MRI1, CNTNAP3B, ELOVL5, NPL, RBM26, SLC29A1, RSPRY1, KDM5D, TRIM65, FLOT1, PITPNM2, ANKRD26, ENKD1, GBA2, MAGIX, PAX2, SLC25A30, MGAT4B, NEK6, RPS2, EIF3E, KCTD15, TRA2A, ODF2, IRX4, P4HA2, ZDHHC9, PIF1, STAT6, TOR1AIP2, MFN2, DHX34, ALKBH8, CD151, PHLDB1, EVI5, TMEM143, RNF220, BZW1, TSLIG1, IMMP1L, MCTP1, WASF1, DESI1, BRD9, AMMECR1L, CTSA, ADAP2, SLC15A4, ERC1, PTAR1, DUS1L, HPS4, ZNF319, LDAF1, EEF1AKMT1, ELOVL1, SLC27A3, MPZL1, DYNC1LI1, DLST, SEC31A, INSIG1, NEURL3, CC2D1B, ZSCAN18, ZNF260, GGT1, MYH15, ARFIP1, PRELID3A, NAF1, TP53I13, SMG5, CASP8, TDP1, MTCH1, PLSCR4, ZNF101, DGKA, STAG1, PTPN3, ZBTB38, IQCE, ZNF79, ATP11C, BRD8, ATP5F1C, DEF8, DLG4, MTMR2, TAF6, LARGE1, TEX9, PRMT7, DNAAF3, ENTR1, CPSF7, TRPM4, KAT6B, NRM, SHF, PIKFYVE, ZZZ3, IL17RC, ASAP2, PLD3, ZC2HC1C, ANGPT4, HECTD4, CDK10, FNBP4, SIRT6, ABHD11, ZNF584, TBL2, CENPK, AFDN, ATP10D, ARHGAP11A, DST, ERGIC1, ACYP1, ARHGEF9, CARF, GRAMD1A, SLC2A13, MIER2, ZRANB3, LUC7L3, AMIGO2, PGAP2, FAM193B, ODAD4, DEPDC4, DIS3, CFAP20DC, FBXO44, CNIH2, TXNRD2, TAPBPL, TVP23C-CDRT4, LRRC28, NIPA2, PAFAH1B1, DZIP1, PPARD, KIF21A, PICALM, ACTG1, TSNARE1, IAH1, APTX, TAF15, PRKCSH, TAF1C, ZNF680, FKTN, MTMR3, BIRC2, HYCC2, PIGN, PLEKHB2, LPP, COPS5, SANBR, FAM151B, UBA52, IFNGR2, LOC102724594, NUDT17, FAM222B, RNF135, WDR17, PIP4P1, PDLIM2, RNF145, ACSF3, WRNIP1, BRCA1, CBARP, ATP5PO, MRRF, MAPT, ERAP2, PAX6, BUD23, GKAP1, ZNF274, CRACDL, TRIO, CAMTA1, CCDC120, MYL5, CALM3, TRAPPC6A, TRIM66, WASF3, ANKRD11, LIMK2, HNRNPA2B1, SPATA7, MYH14, RBM5, ELMOD3, ZSCAN26, YAF2, ZSWIM7, SVIL, FBXO38, SAT1, AOPEP, SLC67A2, ANAPC16, CTPS2, AGAP1, UIMC1, FASTK, DMBX1, ZNF75A, C2CD2L, KIF24, FBXW11, TFPI, EVA1A, ADAR, YTHDC2, PAQR6, NEK10, SNX15, ZNF133, KIAA1191, RPS6KB2, FLNA, DUS3L, HDAC8, NPRL2, RBBP5, FHOD3, DAG1, CCM2, PLA2G12A, RBCK1, GGA1, RUVBL2, DPCD, ZNF823, FBXL2, BLM, PRKCE, SPATA20, ADAT1, PRKRA, ZNF417, TCP1, ZNF84, PCBP3, NPHP3, MRPL22, UQCC1, TARS2, MBD5, ENDOV, REPIN1, ALS2CL, ODF2L, FANK1, SYT12, EPB41L5, ULK4, JAKMIP3, HNRNPA3, NCOA6, THOC2, WBP1, FDPS, EXO5, ENO1, IFI27L1, TMEM98, MED15, SETD9, DRAM1, NUBP2, IL31RA, FTO, PAN2, ADAM15, FANCD2, HNRNPC, ABHD16A, SAMD4B, ZNF821, ZNF322, FAAP24, CLIP4, GOSR2, GORAB, ZNF695, TBL1X, OSBPL6, HUWE1, UBE2K, HMGN2, PARPBP, CCDC66, ZFP30, ZNF195, CYLD, ZBTB25, POLR2J3, CNOT8, GLI2, MAP3K8, NAV3, HNRNPH1, KIAA0319, CLTCL1, ZBTB7B, GLA, TARBP2, NKIRAS2, PTPN18, RPL13A, TBC1D7, CNTRL, U2AF1L4, CEP164, PPP6R2, CNTLN, APAF1, DCXR, HARS2, NADK2, FAF2, DYSF, BIN1, CELF1, WSB1, CCDC30, USP20, TEAD1, TBCA, CCDC126, MTHFD2L, WDR31, NBPF8, FNBP1, RWDD3, CANX, ALKBH3, MAP2K7, PRPF40B, PRR3, PTPN6, RIF1, DNAAF11, MLKL, PSTK, TUBD1, ASCC2, MINK1, SERF1B, ANKRD13C, RPL10, TM7SF3, SLC52A2, EDA2R, CANT1, PPM1K, RNFT1, HDLBP, LPCAT4, RFFL, KLHL17, ZYG11A, FADS3, RALGPS1, APC2, ZSCAN5A, TEDC1, SUSD1, ZMYND8, TLCD2, MAPK8, AGBL5, RTKN, EFCAB14, RFC5, RUBCN, MAX, ALCAM, PPP2R5C, ZNF263, CES3, GMPR2, VPS28, CUL9, MYT1, RBM39, FBF1, GIGYF2, COBLL1, MVK, GSE1, GPX4, CD47, NFASC, PKM, GSN, ZNF687, WDSUB1, ATAT1, PSME2, AMPD2, POLG, FIGNL1, CPEB2, FLT4, ADCK5, PRKAR1A, STAU2, DPYSL4, RRN3, WDR20, BOK, GLIS3, SDHAF3, PDHA1, CLHC1, KMT2A, GAPVD1, GRB10, CPS1, L3HYPDH, ANKRD10, ABCA7, MYO1B, EPN2, SUMF2, GSTZ1, NDUFAF6, CRCP, MARCHF7, MIOS, PPIL2, TMEM145, DCUN1D2, FBXW2, MAP3K15, FANCL, PPP3CB, TMCC1, UBXN8, STOML1, SLC29A2, CCNQ, OBSCN, CTSL, CREM, BAIAP2, EVC, HSF4, FHL3, DPYD, R3HCC1L, JAG2, CCHCR1, DDX5, BLVRB, DCTN1, SUN2, RABGGTA, GABPB1, AHI1, TADA2A, INIP, SENP6, DMAC2L, ZNF875, LARP4B, ARHGAP12, APH1A, THAP3, CUL7, LZTFL1, HDAC10, RANGRF, LTBP1, RPS15, ZNF500, BCL2L13, KPNA1, HYOU1, MEGF6, TMEM267, PARN, TRPC1, ARFGEF2, TNFSF12, CIT, MAST2, IFTAP, CYRIA, BCL2L12, SEPTIN2, PHYKPL, FIP1L1, MIB2, GPR19, IMMT, AHNAK, PCGF6, PANX2, PRR13, SLC35B3, LAMA3, CCDC148, ARMC2, DNAJC19, TRIM56, BRAP, KMT2C, TRIM27, TRIM37, NME6, KREMEN2, SP100, VRK1, SP2, ST7L, SLC44A3, MTG2, TLE1, FXYD5, ZNF17, ARFGAP2, DOLPP1, DENND5A, UBE2J2, RPS6KA6, C6orf52, PDK1, STK17A, MLH1, R3HDM1, ZNF639, ARL16, TRAF5, METTL8, PLEKHA2, SLC22A17, NXPE3, EBNA1BP2, ERMARD, HNF1B, ECHDC2, PARP9, METTL26, KLHL13, TSC1, RIN1, CCDC163, RNF38, ZNF615, SHLD2, RWDD2B, TBL1XR1, BTBD9, TAF1D, WDR26, PDIK1L, TRMT11, DEDD2, NRIP1, SCNM1, TLE4, KLHL22, BCS1L, PLAGL1, CABYR, BCAS3, DHRS7, MAPK11, BCL9L, TRA2B, VPS13A, BPTF, PPIA, SLC25A23, NDRG1, HMGN1, MYO5A, ADGRG6, NCOA2, BAZ2A, CAMK2G, NFIB, ITGA10, HECTD1, CAV1, PSMD13, TMEM255B, ZMYM5, CCDC88A, ZNF749, KPTN, DCUN1D4, IFI44, BBS5, SFT2D2, DNAAF4, ATP9B, DMKN, SUGT1, PTOV1, SNF8, GLOD4, CD44, RUSF1, SPATS2L, ATXN2L, ZNF655, TLE2, TNRC6A, RTRAF, ZNF185, STK40, ARMCX5-GPRASP2, KCNQ5, TM7SF2, PUS1, DCAF11, NBPF14, MECR, NT5C2, FAM219A, OSER1, FUS, STXBP2, ANAPC11, SPIDR, DUSP16, URGCP, NAP1L1, CCDC186, NAV1, INSYN2A, NKTR, EEF1D, RACGAP1, BTN3A1, MCM9, SDR39U1, HGS, DDB1, SHARPIN, HMOX2, DTX2, NEURL4, TULP4, UPP1, MAGI1, CHD3, ZNF691, ZNF638, CLSTN1, ZNF827, EMSY, STRADA, CIB1, THYN1, PXN, PPFIBP1, PATZ1, FAHD2B, FANCA, NQO2, CCDC191, MRPL43, ARHGAP8, ZMIZ2, CDK18, CHN1, IPO8, TPM4, WHR1, CTDSP2, MPHOSPH9, DNAL1, KAT6A, MUS81, ATP5MF, DPP9, RUNX1, NGLY1, PSORS1C1, BBIP1, WNK1, NTAN1, TCF7L2, LRP8, MST1R, HSD11B1L, QRICH2, RBMS2, MDC1, AURKA, NIF3L1, UQCRH, SEPTIN10, CSAD, ZNF395, SLC25A40, MCM8, WDR4, RESF1, ANKS3, MFSD11, DGLUCY, NUSAP1, CTC1, KLHL42, SCMH1, ACCS, C11orf24, PSME3IP1, KANK2, KTN1, ATRX, RMP64, H2AC6, POLL, ITGB1, SLC25A19, C12orf76, PAQR5, CNOT2, COMMD6, PCGF2, DMTF1, MAP4, TAF1, PALM2AKAP2, VSTM1, MSRB3, CTBP2, MTHFSD, POLM, LGALS8, GSKIP, CEP250, ADCK2, SLC35F6, CEP44, APOL2, KIF1C, RRAGB, XAGE1B, PTPN20, GEMIN7, ATG13, CTIF, PPARA, ANTXR2, YIPF1, TRIM39, CERS4, NBPF15, MEIS1, EP400, MYL6, TIMD4, ARPC4, ZNF692, NPLOC4, APBA2, GPAT4, SENP7, CASP7, DICER1, KCNH3, ACOT9, PAXX, VPS13D, RHPN1, HROB, DHX33, TUB, CEP70, ENC1, TFG, MED1, CD59, CASK, PDE3B, ZNF410, MGST1, C1D, MPI, PHLPP2, GAK, LPIN3, DPY30, SAXO6, TRPT1, CCDC24, CTNNA1, CBX7, NINL, AP4B1, DENND2B, ZBTB49, ZNF444, TTLL4, PACRGL, DGUOK, MPDU1, USP54, USP30, TSEN54, TUG1, DHDH, VEZT, LNPK, ADGRB2, TMX2, NUP85, QTMAN, SIPA1L3, TRMT2B, PACC1, GOLGA4, CGREF1, YAP1, RCC1L, CEP83, RPS25, CLCN2, CDC25C, KIAA1217, SPAG9, BTRC, RUFY3, SNRPN, MISP, SLTM, PLEKHM1, IST1, AKAP8L, ARHGEF11, DHRS4L2, UBAP2L, NAP1L4, FBRSL1, PGAP3, XRRA1, SUCO, TJAP1, JUP, DENND10, ZNF19, DGKQ, ZNF138, GRK3, AFMID, CHRFAM7A, RNF207, TRIM5, MAPK12, KLC1, RPUSD3, NCF2, METTL23, ENO4, TMEM184A, APBB2, KIF9, C20orf96, SPART, XRCC6, MARK3, ZHX3, TMEM44, PFKM, ZMYND11, OS9, CEP57L1, TSPAN4, VPS29, PROSER3, MFF, WASHC5, CRIP1, IQCH, NDEL1, RPE, XPO6, PUM1, NAPB, HDAC11, TACC1, MYOF, GDAP1, R3HDM2, TSN, TPRA1, MRTFA, CHD8, SLC25A36, MYSM1, PHACTR4, RASAL2, EHBP1, CCDC77, FLT3LG, ARHGAP44, KANK3, PFDN5, ZNF232, DONSON, SH2B1, DCLK2, IKBKG, TIAL1, ZNF654, SLMAP, UAP1, DLG1, HMGXB4, MED24, AURKB, ACTR3B, LSM7, SLC22A5, CCT8, PLOD2, NAXD, REXO5, INO80E, ZNF268, SUOX, TBCK, TSPAN18, MON1A, GLMN, SH3TC1, ERI3, SEC24B, NAB1, CNPY3, TPM1, NCBP2, RNF13, KCTD9, PLEKHA1, MGME1, UROS, PRIMPOL, NUP62, ERCC1, MKS1, TGFB2, CEACAM19, MICU3, KIAA0040, KRABD5, LMX1B, LIPT1, FHL2, TRUB1, MTMR11, RNF44, IP6K2, PDGFC, YDJC, SH3BP1, TRIP12, KDM5A, ZNF764, HORMAD1, BMAL2, ZNF2, TM4SF19, TMEM14C, PHF21A, ZNF765, TUBGCP6, SPG7, MUTYH, ZDBF2, CCNJL, MTERF4, CPNE1, JDP2, PNPO, GUSB, HEATR5B, GTF3C1, PRMT1, THSD1, SAMD14, AK2, WASHC2A, RALGAPB, ISG20, TMC6, SIRT7, RNF217, TRPM2, RHOC, ARHGAP32, CDAN1, ALX1, PPP6R3, DISP1, DPH7, LYSMD4, BBOF1, BRCA2, SS18L1, KIZ, PARP12, RPAIN, MGAT5, KAZALD1, PKD1L2, S100A4, AGER, ACTMAP, ZNF551, RNF24, MAPKAP1, RELCH, PGPEP1, CAP1, DNMT3B, PRUNE1, IRF7, CREB1, PUSL1, ERMP1, CCNB3, ARAP1, RAB34, TRERF1, DCAF17, EXO1, PNPLA6, RGL2, USP8, ASB1, FBLIM1, DHRS11, PCM1, ATXN2, POLD1, TCTN1, ZNF385A, LYRM1, FAM156A, CHFR

Column: ADVS-11-2404609-s001.xlsx-Supplementary_Table_S3-Supplementary_Table_S3_Genes_related_to_DNA_repair_in_GOBP_DNA_REPAIR
Genes (592): KMT5C, HPF1, GTF2H2C, FANCD2, CDK9, SHLD3, HDAC10, TTC5, MTA1, HELB, SUMO1, TRIP13, ARID1A, KHDC3L, FANCL, HUS1, NHEJ1, EME2, EMSY, INIP, RTEL1, DPF1, TOP2B, SLF2, MORF4L2, DTL, XRCC4, CHAF1B, ZCWPW1, KAT2A, SSRP1, USP1, UBE2A, GADD45A, XRCC5, POLQ, BRCA2, RAD50, FANCM, KDM1A, XRCC2, MRE11, APEX2, CINP, SMCHD1, WDR33, COMMD1, PCLAF, ATXN7, BCL7C, SMARCA5, TERF2, RNF168, LIG3, MGMT, UBE2T, REC8, SF3B3, AXIN2, PIF1, ENDOV, PARPBP, ERCC6, DNA2, POLB, KIF22, ARID1B, XRCC1, EP400, CDK2, SMARCC1, SMARCA2, NUDT16L1, EXD2, MGME1, POLD2, SIRT7, TDP2, NSMCE3, RHNO1, DPF3, ACTR5, ATXN3, KIN, MEIOC, PAGR1, POLM, GTF2H2, FEN1, POLN, PRDM9, UBR5, MEN1, PDS5A, USP47, USP51, EPC1, RMI2, RNASEH2A, BRCC3, ABL1, PRPF19, TDP1, CHAF1A, NSMCE2, MLH3, EGFR, INO80B, SMC6, CYREN, RNF138, OGG1, RAD17, SUPT20H, SMARCE1, INTS3, TADA1, SLF1, XAB2, SF3B5, RAD9A, UVRAG, SWSAP1, POLR2I, CGAS, BRCA1, SMG1, RAD9B, FIRRM, RFC3, KASH5, TP53, FANCF, HMGB2, MARF1, NFRKB, PPP5C, CIB1, PPP4C, NPAS2, BRD8, WRNIP1, FANCG, BABAM2, TRIM28, MSH6, UCHL5, POLD4, ATR, HSF2BP, RFWD3, BCL7B, RNASEH2C, RIF1, CETN2, HMCES, CNOT12, ZNF365, TAF9, ZRANB3, EYA1, TERB2, C14orf39, NEIL3, ERCC4, BLM, REV3L, TERB1, SLX1A, NOP53, ATXN7L3, AP5S1, PARP3, POLE2, UBE2NL, SMC5, FMR1, SMARCA4, POLI, WDHD1, CENPS, TRIP12, DEK, INO80D, RECQL, SMARCD3, CDC14B, KLHL15, FZR1, REXO4, BRIP1, RUVBL2, RECQL5, NEIL1, POLK, WAS, SLX4, TAF2, HMGB1, CDKN2D, MAGEF1, SPIRE2, GINS2, TWIST1, TREX1, CDC7, SFPQ, ALKBH3, BACH1, RRM1, MBTD1, PMS2, ATP23, MMS19, JMY, ATRX, ZBTB7A, MRGBP, RPA3, SMC3, DYRK1B, PPP4R2, RNF169, RPA1, MUS81, HELQ, NUDT1, TTF2, DHX9, HROB, TAF6, TFIP11, TERF2IP, INO80E, RPA2, FIGNL1, VPS72, TAF6L, ARID2, RAD51AP1, PARP10, SPATA22, ZSWIM7, RAD21, RADX, SLX1B, SMARCAD1, FBH1, UBE2B, CHEK1, CUL4A, MCM8, RAD51B, ENY2, ZMPSTE24, HSF1, DOT1L, SETMAR, PML, REV1, AP5Z1, TP53BP1, ERCC8, EPC2, ACTL6A, MPND, MSH5, MAD2L2, TAF5, XNDC1N, MCM6, SUPT16H, MCM4, PHF10, TAF5L, PCNA, ERCC5, TAF4, TIGAR, MMS22L, PNKP, CHD4, KAT7, USP22, KDM2A, POLG, XRCC6, ERCC3, ATRIP, WRN, HMGN1, ING3, NBN, SPO11, RFC2, ADPRS, RFC1, NYNRIN, SMC1A, RNASEH2B, ACTR8, USP44, MUTYH, MDC1, ASCC1, CCDC117, USP7, PDS5B, FAN1, SHLD1, ZMYND8, KMT5A, MCRS1, OTUB1, TDG, NPM1, EXO1, ASF1A, PPP4R3B, SGF29, XPC, KDM4D, EYA3, APTX, TAF10, ACTB, TRRAP, RAD18, BCL7A, EYA2, FANCE, DCLRE1C, TP73, CEP164, DMAP1, FANCI, GTF2H2C_2, RNF8, MACROH2A1, FAAP20, SMARCC2, MCM5, UBE2W, HERC2, XPA, POLE, PRIMPOL, OOEP, TIMELESS, RPA4, HINFP, TAOK1, CLSPN, RAD21L1, GGN, CDC5L, TNP1, AUNIP, FGF10, PIAS4, MEAF6, UBE2V2, GINS4, FANCB, RBBP8, POLD1, BRD7, UBQLN4, DDX11, SIRT1, PRKCG, MAJIN, CDK1, GTF2H5, PWWP3A, POLA1, FTO, IFFO1, ERCC2, PRKDC, DCLRE1A, SWI5, VCP, RMI1, TAOK3, PTTG1, UBE2V1, POLH, EEPD1, RAD54L, CHEK2, USP43, TEX12, PBRM1, SPIDR, BABAM1, APEX1, SMARCAL1, DNTT, ERCC6L2, TEX15, BOD1L1, PAXIP1, GTF2H4, RAD1, BARD1, UBE2N, FOXM1, SPRTN, MCM9, RAD51C, MC1R, PAXX, PSMD14, MSH3, IER3, KMT5B, VCPIP1, SENP3, ZNF668, ASCC2, RFC5, NABP1, UBE2D3, EXO5, RAD52, MLH1, ABRAXAS1, RAD23A, SUPT7L, CSNK1E, ALKBH2, UHRF1, PARK7, SUPT3H, FBXO6, TOP3A, FAAP100, LIG4, POGZ, NONO, TOPBP1, ATM, NSMCE1, LIG1, XRCC3, PARP4, TADA3, BTG2, YEATS4, DDB1, FAM111A, DMC1, NSMCE4A, FAM168A, INO80, ZFYVE26, STUB1, POLL, ETAA1, USP28, SFR1, CUL4B, MCM3, USP10, H2AX, RFC4, CDK7, BCCIP, ESCO2, NIPBL, POT1, MSH2, UPF1, SETD2, CEBPG, PARP9, UVSSA, TEX264, CHD1L, KAT5, USP3, ZBTB1, GTF2H3, CRY2, WDR48, HUWE1, NEIL2, MNAT1, ZGRF1, SMUG1, RNF113A, ACTL6B, INO80C, EYA4, SPIRE1, DDB2, SIRT6, TADA2B, TENT4A, GCNA, BRME1, NSD2, SHPRH, UIMC1, USP45, UNG, RUVBL1, FAAP24, TONSL, MORF4L1, TICRR, PSME4, H2AC25, FMN2, HDGFL2, GTF2H1, TMEM161A, POLDIP2, CHRNA4, SMARCD2, FBXW7, MBD4, TAF12, EME1, PARP2, HLTF, OTUB2, RECQL4, APLF, DTX3L, SAMHD1, RCHY1, ACTR2, CBX8, TAF7, CDC45, DPF2, RPS3, NUCKS1, MSH4, SYCP1, MCM2, NABP2, MPG, FANCA, RBX1, ERCC1, SHLD2, FANCC, SLC30A9, ALKBH1, HMGA2, SMARCD1, KAT2B, PALB2, RAD54B, POLD3, RRM2B, RAD51D, PARP1, FUS, CETN1, HUS1B, SETX, NTHL1, FH, MCMDC2, RNF111, CENPX, YY1, MEIOB, PARG, GEN1, UFL1, SMARCB1, PRMT6, ANKLE1, TRAIP, DCLRE1B, PMS1, DDX1, TFPT, TREX2, MRNIP, MCM7, RAD23B, WRAP53, RAD51, EID3, ASCC3, CDCA5

Column: ADVS-11-2404609-s001.xlsx-Supplementary_Table_S6-Supplementary_Table_S6_Primary_antibodies_used_in_this_study
Genes (7): SNRPA, ERCC4, ELAVL1, IGF2BP1, BCL2, ERCC1, BAX
